Paper: PMC6499753
Source: Rummagene, which extracts columns of genes from supplementary tables. Genes are given as human symbols even where the study used another organism, and not in the table's order.

Column: 394_2018_Article_1619.nxml--SNP
Genes (5): GSTP1, GSTA5, CYP2E1, GSTM1, EPHX1

Column: 394_2018_1619_MOESM1_ESM.doc-0-Gene
Caption: Supplementary material 1 (DOC 1306 KB)
Genes (42): EPHX1, SULT1E1, UGT2B17, CYP17A1, CYP3A4, CYP2C19, AR, GSTP1, CYP2E1, ESR1, ESR2, CAT, HSD17B1, GSTA5, TSPO, GSTT1, NQO1, GPX1, SRD5A1, CYP1A1, PCNA, SLC7A11, SHBG, XPC, SRD5A2, CYP1A2, CYP19A1, HSD17B3, XRCC1, GSTM1, NOS2, NFKB1, GSTM4, CYP1B1, TXN, SULT1A1, CYP11A1, PGR, MUTYH, PTGS2, STAR, OGG1
